Paper: PMC4941284 (part 1 of 2)
Source: Rummagene, which extracts columns of genes from supplementary tables. Genes are given as human symbols even where the study used another organism, and not in the table's order.

Column: oncotarget-07-15885-s005.xlsx-Known_RA-related_targets-Table_S4_Known_RA-related_targets
Genes (206): A2M ACAT1 ACP5 AHR ALOX5 ALPG AMPD1 ANGPT1 ASIC1 ATIC ATP6AP1 ATP6V0A1 ATP6V0A2 ATP6V0A4 ATP6V0B ATP6V0C ATP6V0D1 ATP6V0E1 ATP6V0E2 ATP6V1A ATP6V1B1 ATP6V1B2 ATP6V1C1 ATP6V1D ATP6V1E1 ATP6V1E2 ATP6V1F ATP6V1G1 ATP6V1G2 ATP6V1G3 ATP6V1H BLK BTLA C1QA C1QB C1QC C1R C1S C5 CCBE1 CCL2 CCL20 CCL21 CCL26 CCL3 CCL3L1 CCL3L3 CCL5 CCR5 CD19 CD244 CD28 CD40 CD80 CD86 CDK6 CHRNA3 CHUK CIITA CLCNKA CSF1 CSF2 CTLA4 CTSK CTSL CXCL1 CXCL12 CXCL5 CXCL6 CXCL8 CYP11B2 CYP17A1 DHFR DHODH ESR1 EXOC4 FCGR1A FCGR2A FCGR2B FCGR2C FCGR3A FCGR3B FCRL3 FLT1 FOS GSTA2 HAL HARS1 HDC HLA-DMA HLA-DMB HLA-DOA HLA-DOB HLA-DPA1 HLA-DPB1 HLA-DQA1 HLA-DQA2 HLA-DQB1 HLA-DRA HLA-DRB3 HLA-DRB4 HLA-DRB5 HPRT1 ICAM1 IFNG IKBKB IL10 IL11 IL15 IL17A IL18 IL1A IL1B IL1R1 IL1RN IL2 IL23A IL3 IL4 IL4R IL6 IRF5 ITGAL ITGAV ITGB2 ITPA JUN KCNQ2 KCNQ3 KIR2DS2 LTA LTB MICA MICB MIF MMP1 MMP12 MMP13 MMP2 MMP3 MMP7 MMP9 MTHFR NAT2 NFKB2 NFKBIL1 NOS2 OLIG3 PADI4 PARP1 PDCD1 PDPK1 PGF PLA2G1B PLA2G2A PLA2G4A PLAU PPARG PRDX5 PRKCH PRKCQ PRRC2A PTGIS PTGS1 PTGS2 PTK2B PTPN22 REL RXRA SAA1 SALL3 SCN4A SH2D2A SLC11A1 SLC19A1 SLC22A4 SLC38A3 SLC7A11 SPP1 STAT4 TAP2 TCIRG1 TEK TGFB1 TGFB2 TGFB3 TIMELESS TLR2 TLR4 TLR7 TLR9 TNF TNFAIP3 TNFRSF11A TNFRSF1A TNFRSF1B TNFSF11 TNFSF13 TNFSF13B TRAF1 TRAF5 TRB UGT1A9 VDR VEGFA VEGFB

Column: oncotarget-07-15885-s002.xls-Herba_Ephedrae-Symbol
Caption: our previous study [34], putative targets of WTD were predicted using the drugCIPHER-CS [35] (**Supplementary Table S1**)
Genes (1294): A2M AADAT AANAT AARS1 ABAT ABCA1 ABCA3 ABCA6 ABCB1 ABCB11 ABCB8 ABCC1 ABCC3 ABCC5 ABCC9 ABCG2 ABL1 ABL2 ACAA1 ACACA ACACB ACAD8 ACADS ACADSB ACAT1 ACCS ACE ACHE ACO2 ACOT13 ACOX1 ACP1 ACP3 ACP5 ACSL1 ACSL3 ACSL4 ACSS2 ACTA1 ACTR2 ACTR3 ACVR1 ACY1 ACY3 ADA ADAM28 ADAM33 ADAMTS5 ADCY1 ADCY2 ADCY5 ADCYAP1 ADH1A ADH4 ADH6 ADH7 ADI1 ADK ADORA1 ADORA2A ADRA1A ADRA1B ADRA1D ADRA2A ADRA2B ADRA2C ADRB1 ADRB2 ADRB3 ADSS1 ADSS2 AGTR1 AGTR2 AGXT2 AHR AKR1A1 AKR1B1 AKR1C1 AKR1C2 AKR1C3 AKR1D1 AKT1 AKT2 ALAD ALAS2 ALB ALDH1A1 ALDH1A2 ALDH1L1 ALDH2 ALDH3A1 ALDH3A2 ALDH3B1 ALDH5A1 ALDH7A1 ALKBH2 ALOX15 ALOX5 ALPL AMBP AMHR2 AMPD1 AMY2A AMY2B ANPEP ANTXR2 ANXA1 ANXA3 AOC1 AOC3 AOX1 APCS APOA2 APOE APOH APOM APP APRT AQP1 AQP4 AR ARAF ARF1 ARF6 ARG1 ARL5B ARPC2 ARPC5 ARSA ASGR2 ASIC1 ASIC2 ASL ASS1 ATIC ATOX1 ATP1A1 ATP2A1 ATP5F1A ATP5F1B ATP5F1C ATP5F1D ATP6V1B2 ATP6V1C1 ATP7A ATP7B AURKA AVPR1A AVPR1B AVPR2 AZGP1 B3GAT1 B4GALT2 BACE1 BAG1 BCAT1 BCAT2 BCHE BCL2 BDKRB2 BGLAP BHMT BMP2 BPHL BPI BPNT1 BRAF BTK C1QA C1QB C1QC C1R C1S C5 C8G CA12 CA2 CA8 CACNA1A CACNA1B CACNA1C CACNA1D CACNA1F CACNA1G CACNA1H CACNA1I CACNA1S CACNA2D1 CACNB2 CAD CALCR CALR CALY CAMK2A CAMK2B CAMK2G CAMK4 CAMP CANT1 CANX CAPN1 CAPNS1 CASP1 CASP7 CASR CAST CAT CBS CCKAR CCKBR CCL20 CCND1 CCT3 CD2 CD209 CD33 CD3D CD4 CD46 CD52 CD55 CD59 CD80 CD86 CDA CDC25B CDC42 CDH5 CDIPT CDK1 CDK16 CDK4 CDK5 CDK6 CDK7 CDK8 CDK9 CEACAM1 CEL CELA1 CES1 CFD CFL1 CFTR CGA CHD1 CHI3L1 CHM CHRM1 CHRM2 CHRM3 CHRM4 CHRM5 CHRNA2 CHRNA3 CHRNB1 CHRNB4 CHRND CHUK CKB CKMT2 CLCNKA CLK1 CLK3 CLPP CLPS CMA1 CNR1 CNR2 COL3A1 COMP COMT COPG1 COX4I1 COX5A COX5B COX6B1 COX6C COX7A1 COX7B COX7C COX8A COXFA4L2 CP CPA1 CPE CPQ CPT1A CPT2 CRABP1 CRABP2 CRAT CREB1 CREBBP CRH CROT CRP CRYBB2 CRYZ CS CSF1R CSF2RA CSF3R CSK CSNK1G1 CSNK2A2 CTH CTLA4 CTNNA1 CTNNB1 CTRB1 CTSB CTSD CTSF CTSG CTSH CTSK CTSL CTSS CTSV CUBN CXCR1 CXCR4 CYB5R3 CYC1 CYCS CYP11A1 CYP11B1 CYP11B2 CYP17A1 CYP19A1 CYP1A1 CYP1A2 CYP1B1 CYP24A1 CYP27B1 CYP2A6 CYP2B6 CYP2C8 CYP2E1 CYP2J2 CYP2R1 CYP3A4 CYP3A43 CYP3A5 CYP3A7 CYP51A1 CYTH2 CYTH3 DAO DAPP1 DARS1 DBH DBI DCN DCPS DCXR DDAH2 DDC DDR1 DDX39B DDX6 DGKA DGKD DGKG DGUOK DHCR7 DHODH DHRS11 DHRS4 DLG4 DMC1 DMPK DNASE1 DNMT1 DOT1L DPP4 DPP6 DRD1 DRD2 DRD3 DRD4 DUSP23 DUSP6 DUT DYRK1A ECE1 ECH1 ECI1 ECI2 EDNRA EDNRB EEA1 EFNB2 EGFR EGLN2 EGLN3 ELANE ELN ENO2 ENOPH1 EPHB2 EPN1 EPOR EPX ERBB2 ERI1 ESR1 ESR2 ESRRA ESRRG ETFDH EXTL2 F10 F11 F13A1 F2 F2R F3 F5 F7 F8 F9 FAAH FABP1 FABP3 FABP4 FABP6 FABP7 FADS1 FAH FARS2 FASN FCER1A FCGR2A FCGR2B FCGR3A FCGR3B FDPS FDX1 FECH FFAR1 FGA FGB FGF1 FGF2 FGF9 FGFR1 FGFR2 FGFR3 FGFR4 FGG FHIT FKBP1B FKBP3 FKBP4 FNTA FNTB FPR1 FTL FURIN FXYD2 FYN G6PD GAA GABBR2 GABRA1 GABRB2 GABRB3 GABRR1 GAD1 GAD2 GALE GAPDHS GART GATB GBA1 GCGR GCH1 GCK GDF5 GDI1 GET3 GFER GFPT2 GFRA1 GGACT GGCX GGPS1 GHR GHRHR GJA1 GLA GLDC GLO1 GLP1R GLP2R GLRA2 GLRB GLRX GLT6D1 GLUL GLYAT GM2A GNAI1 GNAS GNAT1 GNB1 GNG2 GNGT1 GNMT GNPDA1 GNRHR GOT1 GP1BA GPHN GPT GPT2 GPX1 GPX2 GPX7 GRB2 GRIA1 GRIA2 GRIA4 GRIK1 GRIN1 GRIN2A GRIN2B GRIN2D GRIN3A GRIN3B GRK2 GRK3 GRM1 GRM2 GRM3 GRM4 GRM5 GRM8 GSK3B GSN GSPT1 GSR GSTA1 GSTA2 GSTA3 GSTA4 GSTK1 GSTO2 GUCA1A GUK1 GUSB GYG1 GZMB HAGH HAO1 HARS1 HBB HBG1 HCK HCN2 HDAC1 HDAC2 HDAC3 HDAC4 HDAC7 HDAC8 HDAC9 HEXB HGF HGS HIBADH HIBCH HIF1A HLA-DQA2 HLCS HMGB1 HMGCL HMGCR HMGCS1 HMOX2 HNF1A HNF4A HNF4G HNMT HPGDS HPN HPRT1 HRAS HRH2 HRH3 HRH4 HSD11B1 HSD17B1 HSD17B11 HSD17B2 HSD17B4 HSD17B7 HSD17B8 HSD3B2 HSP90AB1 HSP90B1 HSPA1A HSPA5 HSPA8 HSPG2 HTR1A HTR2A HTR2B HTR2C HTR4 HTR7 IARS1 IDE IDH3G IFNAR1 IFNB1 IFNGR2 IGF1 IGF1R IGF2R IGFBP3 IGFBP7 IKBKB IL11RA IL12B IL1B IL2RA IL3 IL5 IL6R IMPDH1 INPP1 INPP5B INS INSR IRAK1 IRAK4 ISG20 ISYNA1 ITGA2B ITGA4 ITGAL ITGAV ITGB1 ITGB3 ITGB4 ITK ITPA ITPKA ITPR1 JAK2 JUN KARS1 KAT2B KAT5 KCNA1 KCNA4 KCND2 KCND3 KCNH2 KCNH7 KCNJ3 KCNJ5 KCNJ6 KCNJ8 KCNMA1 KCNN1 KCNN2 KCNN3 KCNQ1 KCNQ2 KDM5D KDR KIF1A KIF5B KIT KLK1 KLK6 KLK7 KRAS KRT7 KYAT1 KYAT3 KYNU LALBA LAP3 LARS1 LARS2 LCK LCMT1 LCMT2 LCN2 LCT LDHA LDHAL6B LGALS1 LGALS3 LGALS9 LHCGR LIG3 LIPF LMAN1 LPA LPL LRAT LRP1 LRP2 LSM6 LSS LTA LTA4H LTF LY96 LYN LYZ M6PR MAN1B1 MAN2A1 MAOA MAOB MAP2 MAP2K1 MAPK1 MAPK10 MAPK14 MAPK8 MAPK9 MASP2 MB MBL2 MCFD2 MDH1 MDH2 MDM2 MDP1 ME1 ME2 ME3 MED1 MERTK MET METAP1 MGST1 MGST2 MGST3 MIF MIP MME MMP1 MMP11 MMP12 MMP13 MMP14 MMP15 MMP26 MMP9 MOCOS MR1 MRTFA MS4A1 MSMO1 MSRB1 MSRB2 MT-CO2 MT-CO3 MT-ND2 MT-ND3 MTAP MTHFD1 MTHFR MTNR1A MTNR1B MTOR MTTP MVK MYH11 MYH14 MYH7 MYL6B MYO1D NAE1 NAGA NAGS NAMPT NARS1 NARS2 NAT1 NAT2 NCAN NCOA1 NCOA2 NCOA5 NCR1 NDUFAB1 NDUFB10 NDUFB3 NDUFV2 NEK2 NEU1 NFE2L1 NFKB1 NFKB2 NID1 NISCH NIT1 NMT1 NOS1 NOS2 NPC1L1 NPR1 NPR2 NPR3 NPY NQO1 NQO2 NR0B1 NR1H2 NR1H3 NR1H4 NR1I2 NR1I3 NR3C1 NR3C2 NR5A1 NRIP1 NRP1 NSDHL NT5E NTRK1 NTRK2 NUDT9 OAS1 ODC1 OGFOD2 OPN4 OPRD1 OPRK1 OPRL1 OPRM1 ORM1 OTC OXCT1 OXT OXTR P2RY2 P4HB PAEP PAFAH1B1 PAFAH1B3 PAH PAM PANX1 PAPOLA PAPSS1 PARK7 PARP1 PARS2 PCBD1 PCK1 PCSK1 PCSK2 PCYT1A PCYT1B PDC PDE11A PDE2A PDE3A PDE3B PDE4A PDE4B PDE4C PDE4D PDE5A PDE6G PDE6H PDE8A PDE9A PDGFRB PDK4 PDPK1 PDXDC1 PDXK PEBP1 PECR PF4 PFKFB4 PFN1 PFN2 PGAM2 PGD PGF PGGT1B PGK1 PGLYRP3 PGR PHYH PIK3C3 PIK3CA PIK3CD PIK3CG PIK3R1 PIK3R3 PIM1 PIN1 PIPOX PITPNA PKIA PKLR PKM PLA2G10 PLA2G1B PLA2G2A PLA2G2D PLA2G7 PLAT PLAU PLAUR PLCD1 PLD1 PLD2 PLEKHA1 PLG PLIN3 PLOD2 PLPBP PMS2 PNLIP PNLIPRP2 PNP PNPO POLA1 POLA2 POLE2 POLE4 POLK PON1 PON3 POU5F1 PPA1 PPARA PPARD PPARG PPCDC PPIF PPIH PPP1CA PPP2CA PPP2CB PPP2R1A PPP2R2A PPP2R5C PPP3CA PPP3R1 PPP3R2 PPP5C PPT1 PRDX2 PRDX5 PRDX6 PREP PRKACA PRKAR1A PRKCD PRKCI PRMT1 PRNP PROC PROCR PROS1 PROZ PRSS1 PRSS2 PRSS3 PRTN3 PSMB2 PSMB3 PSMD1 PSMD2 PSPH PTGER1 PTGER2 PTGER3 PTGFR PTGIR PTGR1 PTGS1 PTGS2 PTH1R PTK2 PTK2B PTPN1 PTPN4 PTPRE PTS PVR PYGL PYGM QDPR QPCT RAB11A RAB5A RAB7A RAB9A RABGGTA RABGGTB RAC1 RAE1 RAF1 RALA RAMP1 RAMP2 RAMP3 RAN RAP1GAP RAP2A RARA RARB RARG RB1 RBP1 RBP2 RBP3 RBP4 RBP5 RCVRN RDH11 RDH14 RDH5 REG1A REN RENBP RET RETN RHEB RHO RHOA RHOB RIDA RLBP1 RNASE2 RNASE4 RNGTT RORA RORB RPL10L RPL11 RPL19 RPL23 RPL26L1 RPS6KA1 RPS6KA5 RRM2 RRM2B RTCB RTN4R RXRA RXRB RXRG RYR1 S100A12 S100A2 S100A4 S100A6 S100B S100P SCN10A SCN1A SCN2A SCN4A SCN4B SCN5A SCN9A SCNN1A SCNN1B SCNN1D SCNN1G SCPEP1 SCTR SDC2 SDHA SDHB SDHC SDHD SDSL SEC14L2 SEC14L3 SEC14L4 SELE SELP SEPSECS SERPINA1 SERPINA5 SERPINA6 SERPINA7 SERPINB2 SERPINB3 SERPINB6 SERPINC1 SERPIND1 SERPINE1 SETD7 SFTPD SGPL1 SHBG SHMT1 SI SIGLEC1 SIGLEC7 SIGMAR1 SIRT3 SIRT5 SKP1 SLC10A1 SLC12A3 SLC12A4 SLC12A5 SLC15A1 SLC15A2 SLC16A2 SLC16A3 SLC16A5 SLC16A6 SLC16A8 SLC18A2 SLC19A3 SLC1A7 SLC22A11 SLC22A3 SLC22A5 SLC22A6 SLC22A7 SLC22A8 SLC25A18 SLC25A20 SLC25A29 SLC25A32 SLC25A4 SLC2A1 SLC31A1 SLC35D1 SLC44A1 SLC44A2 SLC4A10 SLC4A4 SLC4A8 SLC51A SLC6A1 SLC6A2 SLC6A3 SLC6A4 SLC6A5 SLC6A9 SLC7A2 SLC7A8 SLC8A1 SLC9A1 SLCO1A2 SLCO2A1 SLCO3A1 SMAD2 SMARCA5 SMO SMPD1 SMPD3 SNAP25 SNU13 SNX3 SOAT1 SOAT2 SOD1 SOD2 SPTBN1 SQLE SRC SRM SRPK2 SST SSTR1 SSTR2 SSTR5 ST14 STAT5B STK17B STMN4 STS SULT1A1 SULT1E1 SULT2A1 SULT2B1 SUMF2 SUOX SV2A SYK SYN1 SYT1 SYT2 SYTL4 TACR1 TAOK2 TAP1 TAS1R2 TAT TCN1 TCN2 TDO2 TF TFPI TGFB1 TGFBR1 TGM1 TGM4 TH THBD THBS1 THRA THRB TLR2 TLR4 TLR9 TNF TNFRSF1A TNFRSF1B TNFSF11 TNNC2 TOP1 TOP2A TOP2B TP53 TPH1 TPK1 TPMT TRAPPC1 TRAPPC2 TRAPPC3 TRAPPC4 TRAPPC5 TRAPPC6A TRAPPC6B TREM1 TRIM13 TRPV1 TSHR TSPO TST TTPA TTR TUB TUBA1A TUBA1B TUBB1 TUBB2B TUBD1 TUBE1 TUFM TYMS TYRO3 UAP1 UBA1 UBB UBE2D2 UGCG UGT2B17 UMPS UNG UPP1 UPP2 UQCR10 UQCR11 UQCRC1 UQCRC2 UQCRFS1 UQCRQ VAMP1 VAMP2 VARS1 VCAN VCP VDAC3 VDR VIM VKORC1 VLDLR VTN VWF WARS2 WAS XRCC4 YARS1 YARS2 YES1 YWHAE ZAP70

Column: oncotarget-07-15885-s002.xls-Radix_Aconiti-Symbol
Caption: our previous study [34], putative targets of WTD were predicted using the drugCIPHER-CS [35] (**Supplementary Table S1**)
Genes (542): ABCB1 ABCB4 ABCC1 ABCC5 ABCC8 ABCG2 ACAA1 ACE ACHE ACP1 ACSL4 ACTA1 ACTR3 ADA ADAM28 ADCY1 ADCY2 ADRA1A ADRA1B ADRA1D ADRA2A ADRA2B ADRA2C ADRB1 ADRB2 ADRB3 AGTR2 AHR AKR1B1 AKR1C2 AKR1C3 AKR1D1 AKT1 AKT2 ALB ALDH2 ALDH5A1 ALPL ANPEP ANTXR2 AOC1 APP AR ARF1 ARF6 ARPC2 ARPC5 ATP1A1 ATP5F1A ATP5F1B ATP5F1C ATP5F1D B2M B4GALT1 BACE1 BAG1 BCAT1 BCL2 BHMT BTK C1R CA12 CACNA1A CACNA1B CACNA1F CACNA1G CACNA1H CACNA1I CACNB3 CACNB4 CALCR CALR CAMK1D CAMK2B CAMP CANX CASK CASP1 CASP7 CASR CCKAR CCKBR CCL5 CCNA2 CCND1 CD1A CD1D CD247 CD3D CD3E CD3G CD4 CDK1 CDK16 CDK4 CDK7 CDK8 CDK9 CEL CELA1 CES1 CHD1 CHM CHRFAM7A CHRM1 CHRM2 CHRM3 CHRM4 CHRM5 CHRNA2 CHRNA4 CHRNB2 CHRNB4 CHRND CHRNE CHRNG CKS1B CNR1 CNR2 COX4I1 COX5A COX5B COX6B1 COX6C COX7A1 COX7B COX7C COX8A CPT1A CPT2 CRABP1 CRABP2 CREB1 CREBBP CSK CTNNB1 CTRB1 CTSD CTSG CXCL10 CXCR1 CXCR4 CYB5R3 CYP1A1 CYP24A1 DAO DBH DCN DDC DGKG DMPK DNMT1 DPP4 DRD2 DRD3 DRD4 DRD5 DUT DYRK1A EDNRA EPHA7 EPHX2 EPN1 EPX ERBB2 ERN1 ESR1 ESR2 ESRRA ESRRG ETFDH F11 F13A1 F2 F2R F5 F8 F9 FABP1 FABP3 FABP6 FCGR2A FCGR2B FECH FFAR1 FGA FGB FGF4 FGF9 FGFR2 FKBP4 FPR1 FSHR FXYD2 FYN GABBR2 GABRA1 GABRA2 GABRA3 GABRA4 GABRA5 GABRB2 GBA1 GCGR GHRHR GLO1 GLP1R GLRA2 GLRA3 GLYAT GNAI1 GNAS GNB1 GNG2 GP1BA GRB2 GRIA1 GRIA2 GRIA3 GRIA4 GRID2 GRIK2 GRIK4 GRIK5 GRK2 GRK3 GRM1 GRM2 GRM4 GRM8 GSN GSPT1 GSTK1 GSTM1 GSTM2 GZMB HBB HCK HDAC1 HDAC2 HDAC3 HDAC4 HDAC6 HGS HIBCH HIF1A HLA-DQA2 HLCS HMGB1 HMOX2 HNF4G HRH2 HRH4 HSD17B11 HSD3B2 HSP90AB1 HSP90B1 HSPA1A HSPA5 HSPA8 HSPG2 HTR1A HTR1B HTR1D HTR1F HTR2A HTR2B HTR2C HTR3A HTR4 HTR6 HTR7 IDE IDO1 IFNG IFNGR1 IFNGR2 IGF1 IGF1R IGFBP7 IL1B IL2 IL2RA IL2RG INPP1 INSR ITGA2B ITGA4 ITGB3 ITPA ITPR1 JUN KAT2B KAT5 KCND3 KCNJ3 KCNJ5 KCNJ6 KCNJ8 KCNN1 KCNQ1 KDM5D KIF11 KIF1A KIT KLK1 KYAT1 LCK LDHA LGALS2 LHCGR LPA LYZ MAOA MAOB MAPK1 MAPK10 MAPK12 MAPK8 MAPK9 MAPKAPK2 MAPKAPK3 MC2R MCFD2 MDH2 MDM2 MED1 MGAM MMP1 MMP11 MMP13 MMP19 MMP20 MMP7 MPO MS4A1 MT-CO2 MTNR1A MTNR1B MTOR MTTP MYH14 MYH7 MYO1D NAT1 NCOA1 NCOA2 NDUFB10 NFKB1 NFKB2 NGF NISCH NMT2 NOS1 NQO2 NR0B1 NR1H2 NR1H3 NR1H4 NR1I2 NR1I3 NR3C1 NR3C2 NR5A1 NRIP1 NSF NTSR2 OPRD1 OPRK1 OPRL1 OPRM1 OXT OXTR P2RY12 P4HB PAFAH1B1 PAH PAM PARK7 PARP1 PCSK2 PDE3B PDE4B PDE4D PDE6H PDHB PDPK1 PGR PIK3CA PIK3CD PIK3CG PIK3R1 PIK3R3 PIM1 PIN1 PKIA PLA2G7 PLD2 PLIN3 PLOD2 POLA2 POMC POU5F1 PPARA PPARD PPARG PPP1CA PPP2CA PPP2CB PPP2R1A PPP3CA PPP3R1 PPP5C PPT1 PRKAA1 PRKACA PRKCD PRKCI PRKCQ PRMT1 PRNP PROC PROS1 PROZ PSMA4 PSMB2 PSMD1 PSMD2 PTGER3 PTGIR PTGR1 PTPRB QDPR RAF1 RAN RARA RARB RARG RBP1 RBP2 RBP4 RCVRN RNGTT RORA RORB RPL23 RPS6KA1 RPS6KA4 RPS6KA5 RTCB RXRA RXRB RXRG S100A11 S100A2 S100P SCN10A SCN1A SCN5A SEC14L2 SERPINB6 SERPIND1 SGK1 SI SIAH1 SIGMAR1 SIRT3 SKP1 SLC15A2 SLC16A2 SLC18A2 SLC1A7 SLC25A4 SLC51A SLC6A1 SLC6A2 SLC6A3 SLC6A4 SLC8A1 SLCO1A2 SLCO2A1 SLCO3A1 SMAD2 SMARCA5 SMO SMPD3 SOAT1 SOAT2 SPR SPTBN1 SQLE SRC SRD5A1 SSTR2 SSTR5 STAT5B STK17B STMN4 SUCLA2 SULT2A1 SULT2B1 SYN1 SYT1 SYT2 TACR1 TAOK2 TAP1 TAT TBXA2R TCN2 TGFB1 THBD THBS1 THRA THRB TNFRSF1A TNFRSF1B TOP1 TOP2A TOP2B TP53 TPH1 TRIM13 TSHR TTK TTPA TUBA1A TUBA1B TUBA1C TUBB1 TUBB2B UGCG UGT2B17 VAMP2 VCP VDAC3 VDR VIM WARS1 WARS2 YES1 ZAP70

Column: oncotarget-07-15885-s002.xls-Raidix_Paeoniae_Alba-Symbol
Caption: our previous study [34], putative targets of WTD were predicted using the drugCIPHER-CS [35] (**Supplementary Table S1**)
Genes (1040): A2M AADAT AANAT ABCA6 ABCB1 ABCB4 ABCC1 ABCC5 ABCG2 ABL2 ACAA1 ACADSB ACAN ACHE ACO2 ACOX1 ACP1 ACP5 ACSL3 ACSL4 ACTA1 ACTR3 ACVR1 ACVRL1 ADA ADAM17 ADAM28 ADAMTS5 ADCY1 ADCY2 ADCY5 ADH1A ADH4 ADH7 ADI1 ADK ADRA1A ADRA1D ADRA2A ADRB1 ADRB2 ADRB3 ADSS2 AFG3L2 AGTR1 AGXT AGXT2 AHCY AHR AK2 AKR1A1 AKR1B1 AKR1C1 AKR1C2 AKR1C3 AKR1D1 AKT1 AKT2 ALAS1 ALAS2 ALB ALDH18A1 ALDH1A1 ALDH1A2 ALDH2 ALDH3A1 ALDH4A1 ALDH5A1 ALDH7A1 ALOX15 ALPL AMD1 AMY2A AMY2B ANPEP ANXA1 AOC1 APOA2 APP AQP1 AQP4 AR ARAF ARF1 ARG1 ARL5B ARPC2 ARPC5 ARSA ART1 ASIC1 ASL ASRGL1 ASS1 ATIC ATP1A1 ATP2A1 ATP5F1A ATP5F1B ATP5F1D ATP6V1A ATP6V1B2 ATP6V1C1 B2M B4GALT2 BAG1 BCAT1 BCAT2 BCHE BCKDK BCL2 BCL2L1 BGLAP BHMT BMP2 BPHL BPI BRAF BST1 BTK C1QC C1R C5 CA2 CACNA1A CACNA1B CACNA1C CACNA1D CACNA1I CACNB2 CALR CAMK2A CAMK2B CAMK2G CAMP CAPNS1 CARS1 CASP1 CASP7 CAST CBS CCKBR CCL2 CCL20 CCL8 CCNA2 CCND1 CD1A CD33 CD3D CD3E CD3G CD4 CD46 CD52 CD59 CD80 CD86 CDC25B CDC42 CDH5 CDK1 CDK15 CDK16 CDK2 CDK4 CDK5 CDK6 CDK7 CDK8 CDK9 CEACAM1 CELA1 CES1 CFB CFD CFL1 CHD1 CHKB CHM CHRM1 CHRM2 CHRM3 CHRM4 CHRNA2 CHRNA3 CHRNA5 CHRNB1 CHRND CHRNE CHUK CKS1B CLCN2 CLK1 CLK3 CLPS CMA1 CMPK1 CNR1 CNR2 COL2A1 COL3A1 COMP COMT COX4I1 COX5A COX5B COX6B1 COX6C COX7A1 COX7B COX7C COX8A CPA1 CPB1 CPE CPT1A CPT2 CRABP1 CRABP2 CREB1 CREBBP CRH CROT CS CSF1R CSF2RA CSF2RB CSF3R CSK CSNK1G1 CSNK1G2 CTH CTLA4 CTNNA1 CTNNB1 CTRB1 CTSB CTSD CTSF CTSG CTSH CTSK CTSL CTSS CUBN CXCR1 CYB5R3 CYC1 CYP11B1 CYP11B2 CYP17A1 CYP19A1 CYP1B1 CYP24A1 CYP2A6 CYP2B6 CYP2J2 CYP2R1 CYP3A4 CYP3A5 CYP3A7 CYTH2 DAO DAPP1 DBH DBI DCN DCPS DCXR DDC DDR1 DDX39B DDX6 DGKA DGKD DGKG DGUOK DHCR7 DHRS11 DHRS4 DLD DLG4 DMC1 DMPK DNASE1 DNMT1 DPH5 DRD4 DSTN DUSP23 DUSP6 DUT DYRK1A EARS2 ECE1 ECH1 ECI1 ECI2 EDNRA EDNRB EEF2 EFNB2 EGF EGLN1 EGLN2 EGLN3 EIF2S3 ELANE ELN ENOPH1 EPHA7 EPHB2 EPN1 EPOR EPX ERBB2 ERI1 ERN1 ERO1B ESD ESR1 ESR2 ESRRA ESRRG ETFDH F10 F2 F5 F7 F8 F9 FAAH FABP1 FABP3 FABP6 FADS1 FARS2 FARSA FCGR2A FCGR2B FDPS FECH FFAR1 FGB FHIT FKBP1A FKBP3 FKBP4 FLT1 FLT3 FLT4 FNTA FNTB FOLH1 FPR1 FTL FXYD2 FYN GAA GAD1 GAPDHS GATB GC GCAT GCGR GCH1 GCK GDF5 GDI1 GFER GFPT2 GFRA1 GGACT GGCX GGPS1 GHRHR GJA1 GLO1 GLP1R GLP2R GLRA2 GLRA3 GLT6D1 GLUL GM2A GNAI1 GNAS GNB1 GNG2 GNGT1 GOT1 GOT2 GPT2 GPX4 GRB2 GRIN2A GRIN2B GRIN2C GRIN2D GRIN3A GRIN3B GRK2 GRK3 GRM1 GRM2 GRM3 GRM8 GSK3B GSN GSPT1 GSR GSTA1 GSTA2 GSTA3 GSTK1 GSTM1 GSTM3 GSTO2 GUCA1A GUCY1A2 HAL HAO1 HBB HBG1 HCK HCN2 HDAC1 HDAC2 HDAC3 HDAC4 HDAC6 HDAC7 HDAC8 HDAC9 HDC HGS HIBCH HIF1A HLA-DQA2 HLCS HMGB1 HMGCR HMGCS1 HMOX2 HNF1A HNF4A HNF4G HPGDS HPN HPRT1 HPX HRAS HRH2 HRH3 HSD11B1 HSD17B1 HSD17B11 HSD17B7 HSD3B2 HSP90AB1 HSP90B1 HSPA1A HSPA8 HSPG2 HTR1A HTR1B HTR1D HTR1F HTR4 ICAM1 IDE IDH1 IDH2 IDO1 IFNAR1 IFNB1 IFNG IFNGR2 IGF1R IGF2R IGFBP3 IGFBP7 IKBKB IL11RA IL12B IL1B IL1R1 IL2RG IL3 IL3RA IL6 IL6R IMPDH1 IMPDH2 INPP5B INS INSR IRAK1 IRAK4 ISYNA1 ITGA4 ITGAL ITGB2 ITGB3 ITK ITPA ITPKA JAK2 JUN KAT2B KAT5 KCNA4 KCND3 KCNH7 KCNJ3 KCNJ5 KCNJ6 KCNK3 KCNK9 KCNMA1 KCNN1 KCNN2 KCNN3 KCNQ1 KDM5D KDR KIF1A KIF3B KIT KLK1 KLK6 KRAS KRT8 KYAT1 KYAT3 KYNU LALBA LAP3 LARS1 LCK LCMT2 LCN2 LCT LDHA LGALS1 LGALS2 LGALS3 LGALS9 LHCGR LIG3 LIPF LMAN1 LPL LRAT LRP1 LRP2 LSM6 LSS LTA LTA4H LTF LY96 LYN LYZ M6PR MAN1B1 MAN2A1 MAOA MAOB MAP2 MAPK1 MAPK10 MAPK12 MAPK8 MAPK9 MAPKAPK2 MAPKAPK3 MASP2 MBL2 MCCC2 MCFD2 MDH1 MDH2 MDM2 MED1 MERTK MET METAP1 METAP2 MGAM MGST2 MIF MIP MMP1 MMP10 MMP11 MMP13 MMP14 MMP17 MMP26 MMP3 MMP7 MOCOS MR1 MS4A1 MSRB2 MT-CO2 MT-CO3 MT-ND2 MT-ND3 MTHFR MTNR1A MTNR1B MTOR MTTP MVK MYH11 MYH14 MYH7 MYL12A MYL6B MYO1D NAE1 NAGA NAGS NAT1 NAT2 NCOA1 NCOA2 NDUFAB1 NDUFV2 NEK2 NFKB1 NFKB2 NID1 NISCH NIT1 NMNAT1 NMT1 NOS1 NOS2 NOS3 NPR1 NPR2 NPY NPY2R NQO1 NQO2 NR0B1 NR1H2 NR1H3 NR1H4 NR1I2 NR1I3 NR3C1 NR3C2 NR5A1 NRIP1 NSDHL OAZ1 OAZ2 ODC1 OPN4 OPRD1 OPRK1 OPRL1 OPRM1 ORM1 OXCT1 OXT OXTR P2RY12 P2RY2 P4HB PAEP PAFAH1B1 PANX1 PAPOLA PARK7 PARP1 PARP2 PARS2 PCCA PCCB PCSK1 PCSK2 PCYT1B PDC PDE10A PDE3A PDE3B PDE4B PDE4C PDE4D PDE6G PDGFRA PDGFRB PDK1 PDK4 PDPK1 PDXDC1 PDXK PDXP PF4 PFN1 PFN2 PGAM2 PGF PGGT1B PGR PHYH PIK3CA PIK3CD PIK3CG PIK3R2 PIK3R3 PIM1 PIN1 PITPNA PKIA PKLR PKM PLA2G10 PLA2G1B PLA2G2A PLA2G4A PLA2G7 PLD1 PLD2 PLG PLIN3 PLOD2 PLPBP PNLIP PNP PNPO POLA1 POLA2 POLK PON1 PON3 POU5F1 PPARA PPARD PPARG PPAT PPCDC PPIB PPIF PPIG PPIH PPP1CA PPP1CC PPP2CA PPP2CB PPP2R1A PPP2R2A PPP2R5C PPP3CA PPP3R2 PPP5C PPT1 PRDX2 PRDX5 PRDX6 PRKACA PRKACB PRKAR1A PRKAR2B PRKCB PRKCD PRKCI PRKCQ PRMT1 PRNP PROC PROCR PROS1 PROZ PRSS1 PRSS2 PRSS3 PRTN3 PSMB2 PSMB6 PSMD1 PSMD2 PTGDR PTGER1 PTGER2 PTGER3 PTGFR PTGIR PTGR1 PTGS1 PTGS2 PTH1R PTK2 PTK2B PTPN1 PTPN4 PTPRB PTPRE PYGB PYGL QDPR QPRT RAB11A RAB5A RAB7A RAB9A RABGGTA RABGGTB RAC1 RAD51 RAF1 RALA RAMP1 RAMP2 RAMP3 RAN RAP1GAP RAP2A RARA RARB RARG RB1 RBP1 RBP2 RBP3 RBP4 RDH11 RDH14 RDH5 REN RENBP RET RFK RHEB RHO RHOA RHOB RIDA RLBP1 RNASE1 RNGTT RORA RORB RPL10L RPL11 RPL15 RPL19 RPL23 RPL26L1 RPL37 RPS6KA1 RPS6KA4 RPS6KA5 RTCB RXRA RXRB RXRG RYR1 S100A1 S100A11 S100A2 S100A4 S100A6 S100A7 S100B S100P SAR1B SCLY SCN10A SCN1A SCN2A SCN3A SCN4A SCN4B SCN5A SCPEP1 SDSL SEC14L2 SELP SEPSECS SERPINA1 SFTPD SGK1 SGPL1 SHMT1 SI SIGLEC7 SIRT3 SIRT5 SKP1 SLC10A1 SLC12A2 SLC12A5 SLC15A2 SLC16A2 SLC16A8 SLC18A2 SLC1A3 SLC22A11 SLC22A5 SLC22A6 SLC22A7 SLC22A8 SLC23A1 SLC25A12 SLC25A2 SLC25A20 SLC25A22 SLC25A4 SLC25A6 SLC35D1 SLC36A1 SLC44A2 SLC4A10 SLC4A4 SLC4A5 SLC4A8 SLC51A SLC6A1 SLC6A2 SLC6A3 SLC6A4 SLC8A1 SLC9A1 SLCO1A2 SLCO2A1 SLCO3A1 SMAD2 SMARCA5 SMO SMPD1 SMPD3 SMPD4 SNU13 SNX3 SOAT1 SOAT2 SOD1 SOD2 SPTLC1 SRC SRM SRR SSTR1 STAT5B STK17B STMN4 SUCLA2 SULT1B1 SULT2A1 SULT2B1 SUMF2 SYK SYN1 SYT1 SYT2 SYTL4 TAOK2 TAP1 TARS1 TAT TCN2 TEK TF TGFB1 TGFBR1 TH THBD THNSL1 THRA THRB TLR2 TLR9 TNF TNFRSF1A TNFRSF1B TNFSF11 TNK2 TNNC2 TNNI3 TOP1 TOP2A TOP2B TP53 TPH1 TPMT TRAPPC3 TREM1 TRIM13 TRPV1 TSPO TST TTK TTPA TTR TUB TUBA1A TUBA1B TUBB1 TUBB2B TUBB4A TUBB4B TYRO3 UBA1 UBB UBE2D2 UCK2 UGT2B17 UNG UQCR10 UQCR11 UQCRC1 UQCRC2 UQCRFS1 UQCRQ UROD VAMP2 VCAN VCP VDAC3 VDR VKORC1 VLDLR VTN WARS1 WARS2 WAS WEE1 XIAP YARS1 YARS2 YES1 YWHAE ZAP70
